Gene lists read by software from the paper's tables and supplementary files (Rummagene). Names were converted to human gene symbols, whatever the organism studied; row order is not kept.

Genes (65): UGT8 IGF1R HNRNPUL1 RPTOR IL32 FAM110A LHX6 CHSY3 DNMBP CCDC174 STK40 ARID1A ATP1B3 ERCC6 C2orf66 TPD52L2 SLC30A8 SYT7 ST3GAL1 SYNGR1 ANO9 CELSR1 IL3 GP5 FYN MIDEAS IKBKE DTNB CYRIA FKBP5 GFI1 EGF PLIN5 HDAC4 TRPM8 BCL2L1 TAC1 NDE1 PPP1R9B CBFB PRDM2 PIEZO1 EHD1 KIRREL3 ZNF19 TCHP SKI XYLT1 C4orf46 INSYN2B SCN2A S100P MBTPS1 WBP1L CDC42BPB NAV2 IL6R CACNA1D SLC35H1 EPB41L3 PCBP3 EPC2 SETD2 SEC22C CDCA8
Column: srep42870.nxml--Gene_symbol
Caption: was conducted. However, cohort-stratified analyses show that the features listed in Tables 3 and **4**  Female-specific DEGs/DMGs of potential relevance to CVD. and their expression/methylation changes observed in present study or reported clinical studies (where available)expr*F2R (PAR1)GP5FYNIGF1REGFEPS8RPTORHMOX1HDAC4BCL2L1CACNA1DTANGLNSYNE1IL32PLIN5HNRNPUL1miR-30dC14orf43C1orf21ST3GAL1ZNF19

Genes (18): ST3GAL1 HMOX1 C1orf21 FYN GP5 HNRNPUL1 SYNE1 CACNA1D HDAC4 ZNF19 IL32 PLIN5 EPS8 BCL2L1 EGF MIDEAS RPTOR IGF1R
Column: srep42870.nxml--Gene

Paper: PMC5320491
